Gene lists read by software from the paper's tables and supplementary files (Rummagene). Names were converted to human gene symbols, whatever the organism studied; row order is not kept.

Genes (21): AIF1, C1QA, C1QB, CCR1, CD163, DOCK2, FCER1G, HCK, IFI30, ITGB2, LAIR1, LAPTM5, LST1, MNDA, MS4A4A, MS4A6A, RNASE6, SLC7A7, SLCO2B1, TFEC, TYROBP
Column: medi-101-e29544-s001.xlsx-Sheet1-HCK

Genes (9): IGDCC3, IGSF1, IGSF11, IGSF21, IGSF22, IGSF5, IGSF6, IGSF8, ISLR2
Column: medi-101-e29544-s001.xlsx-Sheet1-lgG

Genes (9): IFI44, IFI44L, IFIT1, IFIT3, MX1, OAS1, OAS2, OAS3, RSAD2
Column: medi-101-e29544-s001.xlsx-Sheet1-Interfern

Genes (31): ARHGAP15, CCL5, CCR2, CCR7, CD2, CD3D, CD48, CD53, CORO1A, CSF2RB, FGL2, GMFG, GZMA, GZMK, HCLS1, IL10RA, IL2RG, IL7R, INPP5D, IRF8, KLRK1, LCK, PIK3CD, RAC2, SAMSN1, SELL, SELPLG, SH2D1A, SLA, SLAMF1, STAT4
Column: medi-101-e29544-s001.xlsx-Sheet1-LCK

Genes (7): HFE, HLA-A, HLA-B, HLA-C, HLA-E, HLA-F, HLA-G
Column: medi-101-e29544-s001.xlsx-Sheet1-MHCⅠ

Genes (17): CD74, HLA-DMA, HLA-DMB, HLA-DOA, HLA-DOB, HLA-DPA1, HLA-DPB1, HLA-DQA1, HLA-DQA2, HLA-DQB1, HLA-DQB2, HLA-DRA, HLA-DRB1, HLA-DRB3, HLA-DRB4, HLA-DRB5, PTPRC
Column: medi-101-e29544-s001.xlsx-Sheet1-MHCⅡ

Genes (6): CXCL10, CXCL11, CXCL9, GBP1, STAT1, TAP1
Column: medi-101-e29544-s001.xlsx-Sheet1-STAT1

Genes (16): ADGRE2, ARG1, CD14, CD163, CD33, CD3E, CD4, CD8A, CEACAM8, CLEC10A, CSF1R, ELANE, FOXP3, MRC1, MSR1, NCAM1
Column: medi-101-e29544-s002.xlsx-Sheet1-biomarker

Paper: PMC9333475
